Gene lists read by software from the paper's tables and supplementary files (Rummagene). Names were converted to human gene symbols, whatever the organism studied; row order is not kept.

Genes (65): ACTL6B, ANG, BMS1, BOP1, BRIX1, BYSL, C1orf159, CCDC137, CCDC85C, CCDC86, CENPH, DDX18, DDX21, DDX27, DENND4A, DNTTIP1, DNTTIP2, DPPA4, DTWD1, EBNA1BP2, EMG1, EMX1, ETV4, FAM131A, FAM3A, FTSJ3, GNL3, IQGAP3, KLHDC4, KLHDC9, KRR1, L3MBTL3, LLPH, LRRN4, MKI67, MPHOSPH10, NIFK, NOC2L, NOL12, NOL7, NOL8, NPM1, NUCLEOLIN, PAPSS1, PES1, PHF2, PIN4, PRR19, PWP1, RBL2, RBM28, RBM34, RPF2, RRN3, RRP1, RRP15, RRP1B, RRS1, RSL1D1, SETD7, SURF6, TIGD1, UTP6, VGLL4, ZNF202
Column: MSB-16-e9469-s004.xlsx-Mitotic_chromosome_dataset-ENSG_ID; MSB-16-e9469-s004.xlsx-Mitotic_chromosome_dataset-Gene_name
Caption: or proteins showing a similar staining pattern in interphase as MKI67 (i.e., nucleoli rim; **Dataset EV3**)  Dataset EV3  Click here for additional data file

Genes (85): ATXN7L2, C19orf53, C1orf210, CCDC34, CDCA8, CFAP97, CMSS1, DDX47, DDX50, DUX4, EN1, ENSA, ERICH1, EWSR1, FAM133B, FAM32A, FBL, GLCCI1, GNL2, GON7, GPALPP1, GRWD1, GTPBP4, HERPUD2, HJURP, HMGB2, INTS4, JPT1, KNOP1, KRI1, LEO1, LIAT1, LYAR, MCM10, METTL22, MPHOSPH6, MYBBP1A, NAT10, NCAPD2, NOC4L, NOL10, NOLC1, NOM1, NONO, NOP2, NOP53, NOP56, NPM2, NUSAP1, PARP10, PCP4, PNO1, POLR1G, POP1, PTMS, PUM3, RBM19, RIOX1, RPF1, RPS19BP1, RRP36, RSL24D1, SDAD1, SGF29, SLBP, SLC67A2, SMC2, SPTY2D1, SRP14, TBL3, TCOF1, TMA16, TMA7, TOP2A, UTP15, UTP4, UTP6, WEE1, XRN2, ZFP41, ZNF300, ZNF554, ZNF593, ZNF860, ZXDC
Column: MSB-16-e9469-s004.xlsx-Not_detected_on_mitchrom-ENSG_ID
Caption: or proteins showing a similar staining pattern in interphase as MKI67 (i.e., nucleoli rim; **Dataset EV3**)  Dataset EV3  Click here for additional data file

Genes (81): ATXN7L2, C19orf53, C1orf210, CCDC34, CDCA8, CFAP97, CMSS1, DDX47, DDX50, DUX4, EN1, ENSA, ERICH1, EWSR1, FAM32A, GLCCI1, GNL2, GON7, GPALPP1, GRWD1, GTPBP4, HERPUD2, HJURP, HMGB2, INTS4, JPT1, KNOP1, KRI1, LEO1, LIAT1, LYAR, MCM10, METTL22, MPHOSPH6, MYBBP1A, NAT10, NCAPD2, NOC4L, NOL10, NOLC1, NOM1, NONO, NOP2, NOP53, NOP56, NPM2, NUSAP1, PARP10, PCP4, PNO1, POLR1G, POP1, PTMS, RBM19, RIOX1, RPF1, RPS19BP1, RRP36, RSL24D1, SDAD1, SGF29, SLBP, SLC67A2, SMC2, SPTY2D1, SRP14, TBL3, TCOF1, TMA16, TMA7, TOP2A, UTP15, UTP4, UTP6, WEE1, XRN2, ZNF300, ZNF554, ZNF593, ZNF860, ZXDC
Column: MSB-16-e9469-s004.xlsx-Not_detected_on_mitchrom-Gene_name
Caption: or proteins showing a similar staining pattern in interphase as MKI67 (i.e., nucleoli rim; **Dataset EV3**)  Dataset EV3  Click here for additional data file

Genes (1303): AATF, ABCA12, ABCC4, ABCC8, ABCF3, ABHD14B, ABTB1, ACACA, ACADVL, ACOX1, ACOXL, ACSL3, ACTL6B, ACTR10, ACVR1, ADAMTS12, ADAR, ADTRP, AEN, AFF4, AFG2B, AGER, AGPAT4, AGTPBP1, AIRIM, AKAP11, AKR1C2, AKR1C3, AKR1C4, ALDOC, ALG1, ALG14, ALG1L2, ALX3, AMDHD2, ANAPC11, ANG, ANKEF1, ANKRD1, ANKRD18A, ANKRD18B, ANKRD30A, ANKRD30B, ANKRD40, ANKRD49, ANKS6, ANO8, ANXA10, APEX2, APOC3, APTX, ARAF, ARFIP2, ARHGAP11A, ARHGAP32, ARID5A, ARL2, ARL9, ARPP21, ASB2, ASXL1, ATAD1, ATF3, ATF6B, ATG10, ATOSB, ATP13A3, ATP5MJ, ATP6V1G1, ATXN1, ATXN3, ATXN7L2, AXIN1, B3GNT4, B3GNT5, B3GNT9, BAHCC1, BAMBI, BATF2, BCAM, BCAS3, BCKDHB, BCL11B, BEND4, BEND7, BIRC2, BLCAP, BMAL2, BMI1, BMP7, BMS1, BOP1, BORA, BPGM, BRF2, BRIX1, BRWD1, BTBD10, BTBD16, BUD23, BYSL, C10orf67, C11orf68, C12orf43, C14orf39, C15orf61, C18orf21, C19orf53, C1D, C1orf159, C1orf210, C2CD2L, C2orf68, C2orf81, C8orf34, C9orf85, CA13, CAB39, CACHD1, CACNG6, CAMK4, CAMLG, CAPS2, CARF, CASP8AP2, CATSPERG, CBS, CC2D1A, CC2D2B, CCDC127, CCDC136, CCDC137, CCDC148, CCDC149, CCDC171, CCDC175, CCDC24, CCDC34, CCDC59, CCDC7, CCDC85C, CCDC86, CCDC88C, CD2AP, CD48, CDCA7L, CDCA8, CDHR3, CDK4, CDK5RAP3, CDKN2A, CDV3, CEACAM19, CENPH, CENPP, CEP85, CERCAM, CERS5, CFAP73, CFAP97, CHCHD1, CHD1, CHD3, CHD7, CHLSN, CILK1, CKAP5, CLDND1, CLHC1, CLN6, CMAS, CMSS1, CNTNAP5, COA4, COIL, COMMD3-BMI1, COQ5, COX10, COX7A2L, CPNE3, CPS1, CPT2, CRAMP1, CRELD1, CRIP2, CRIPT, CRISPLD2, CRPPA, CRYL1, CSNK1D, CSRNP3, CSTB, CT45A1, CT45A10, CT45A2, CT45A3, CT45A5, CT45A6, CT45A7, CT45A8, CT45A9, CTSB, CTSV, CTTNBP2NL, CUL1, CUTC, CUZD1, CYB561A3, CYB5D1, CYB5D2, CYB5R1, CYTH1, DAB2, DCAF1, DCAF10, DCAF13, DCLRE1A, DCTN3, DCTN6, DCUN1D5, DCXR, DDA1, DDAH1, DDRGK1, DDX10, DDX11, DDX18, DDX21, DDX23, DDX24, DDX27, DDX28, DDX31, DDX41, DDX47, DDX49, DDX50, DDX51, DDX52, DDX53, DDX54, DDX55, DDX56, DEAF1, DEGS2, DENND4A, DENND5B, DEPDC1, DEPDC7, DFFB, DGAT1, DHRS3, DHX33, DHX57, DIAPH2, DIMT1, DKC1, DLG3, DLK2, DMXL1, DNAAF9, DNAJA2, DNAL4, DNMBP, DNTTIP1, DNTTIP2, DOC2A, DOCK11, DOCK4, DOHH, DOLK, DPH6, DPPA4, DRGX, DRICH1, DSN1, DTD1, DTL, DTWD1, DTX3, DUSP1, DUSP11, DUX4, DYNC1I2, DYRK1A, DZANK1, E2F5, E2F8, EBNA1BP2, ECEL1, EDN1, EEF1B2, EEF1D, EEIG2, EFCAB14, EFCAB7, EFHB, EFHC2, EFHD1, EID3, EIF2S2, EIF3L, EIF4E3, EIPR1, ELAVL1, ELL3, ELMOD2, ELOC, EMG1, EMX1, EN1, EN2, ENSA, ERGIC2, ERICH1, ERICH2, ESF1, ESRRA, ETV4, ETV6, EWSR1, EXOC4, EXOSC10, EXOSC2, EXOSC5, EXOSC8, EXOSC9, FADS3, FAM111A, FAM131A, FAM131C, FAM133A, FAM133B, FAM13A, FAM193B, FAM204A, FAM229B, FAM32A, FAM3A, FAM76B, FANCD2, FANCG, FAR2, FAU, FBL, FBLIM1, FBLL1, FBXL2, FBXL22, FBXO36, FBXW10B, FBXW11, FEN1, FEZ2, FGF14, FGF5, FGF7, FHIT, FKBP15, FOXA1, FOXI1, FOXJ2, FOXK1, FOXL2NB, FOXM1, FPR1, FRMD8, FTSJ3, FXYD1, GAB1, GALNT17, GALNT5, GAR1, GARIN5A, GAS2, GASK1B, GCLC, GDE1, GEMIN2, GET3, GET4, GFPT1, GGT5, GIN1, GINM1, GJC1, GLCCI1, GLE1, GLI2, GLOD4, GMPR2, GNAI1, GNAI3, GNL2, GNL3, GNL3L, GON7, GORAB, GPALPP1, GPATCH4, GPR137, GPR157, GPR161, GPR65, GPRC5B, GPRIN3, GRAMD1B, GRAMD2A, GRINA, GRWD1, GSKIP, GTF3C1, GTPBP4, GTSF1L, GYG2, GZF1, H1-10, H1-2, HAP1, HAUS7, HDDC2, HDHD3, HEATR1, HEATR5B, HECTD1, HELZ, HERC4, HERPUD2, HES6, HES7, HEXD, HINT3, HJURP, HMGA1, HMGA2, HMGB2, HMGB3, HMGN2, HMGXB3, HORMAD1, HOXB5, HOXD9, HS1BP3, HSD3B1, HSD3B2, HSPB6, HTD2, IDH3G, IER5, IFI16, IFI27L2, ILF3, IMP3, IMP4, INO80B, INO80C, INO80E, INPP5J, INTS15, INTS3, INTS4, IP6K1, IP6K2, IPCEF1, IQGAP3, IQSEC1, IRAK4, IRX2, JADE3, JAZF1, JPT1, JRK, KAT6A, KBTBD2, KCNB2, KCNC4, KCNJ14, KCTD1, KCTD6, KDM4A, KDM5D, KDM6A, KDM7A, KIAA0319L, KIAA1755, KIF2A, KIF2B, KIF3B, KLF6, KLHDC4, KLHDC9, KLHL35, KLLN, KNOP1, KRCC1, KREMEN2, KRI1, KRR1, KXD1, KYAT3, L3MBTL3, LARP4, LDB2, LDOC1, LEKR1, LEMD1, LENG9, LEO1, LETMD1, LEUTX, LHFPL6, LHX6, LHX8, LIAT1, LIN28A, LIN28B, LLPH, LOC102724159, LOC102724560, LOC730098, LRCH1, LRCH2, LRP10, LRP12, LRP4, LRRC10B, LRRC23, LRRC26, LRRC40, LRRC47, LRRC75A, LRRN4, LRWD1, LSM14B, LSM3, LSM7, LURAP1L, LYAR, LZTS1, M1AP, MACROD2, MAD2L1BP, MAD2L2, MAF1, MAFB, MAGED2, MAGEH1, MAK16, MALT1, MAP2K5, MAP3K14, MAP3K9, MAPK13, MAPKBP1, MBIP, MCEE, MCM10, MCOLN3, MDN1, MEAK7, MED12L, MED16, MED21, MED27, MESP1, METTL22, METTL25B, METTL5, MFSD1, MIF4GD, MIS18BP1, MIX23, MKI67, MMP24, MNDA, MNX1, MOB1A, MOB1B, MOB2, MON2, MPHOSPH10, MPHOSPH6, MPND, MPPED2, MRI1, MRPL23, MRPL40, MRPS27, MRPS31, MRTO4, MS4A12, MTCL2, MTUS1, MTX2, MUS81, MXD3, MXI1, MXRA8, MYBBP1A, MYBPH, MYCN, MYL12A, MYL12B, MYL3, MYL5, MYL9, MYLK4, MYO10, MYRFL, MYRIP, N4BP1, NAA10, NACC2, NARF, NAT10, NBAS, NBEA, NCAPD2, NCF2, NCKAP5, NCOA4, NDP, NECTIN2, NFIB, NFIC, NFKBIE, NGDN, NHEJ1, NIFK, NIN, NIP7, NKD1, NKIRAS2, NKRF, NKX2-3, NLE1, NLK, NMD3, NOAZFP, NOC2L, NOC3L, NOC4L, NOL10, NOL11, NOL12, NOL6, NOL7, NOL8, NOL9, NOLC1, NOM1, NONO, NOP14, NOP16, NOP2, NOP53, NOP56, NOP58, NOP9, NOVA1, NPM1, NPM2, NPM3, NPR1, NRG2, NRIP1, NSA2, NSMAF, NSUN5, NTRK3, NUAK1, NUAK2, NUB1, NUCKS1, NUCLEOLIN, NUDT14, NUDT16, NUDT19, NUDT8, NUFIP1, NUP188, NUSAP1, NVL, OARD1, OGDHL, OLFM1, OMD, OPLAH, ORC4, ORC6, OSBPL3, OSCP1, OSER1, OSGIN2, OSMR, OTUD5, OTUD7A, OTULINL, P2RX6, P3H1, P3H3, PAFAH1B2, PAGE1, PAK1IP1, PAPSS1, PAQR6, PARP10, PARP2, PARS2, PAX2, PBDC1, PCDH1, PCDHAC1, PCDHGA2, PCGF5, PCID2, PCP4, PCTP, PDCD11, PDCD7, PDGFRL, PDIA5, PDK1, PDK3, PDZD8, PELI1, PELI2, PELI3, PELO, PELP1, PES1, PEX14, PFDN1, PFKFB4, PGAM2, PGRMC1, PHAF1, PHF2, PHF21B, PHF6, PHLDA1, PHLDA2, PHTF1, PIGO, PIK3CB, PIM1, PIN4, PINX1, PITX1, PJA1, PKMYT1, PLEK, PLEKHM1, PLOD2, PLPP4, PNKP, PNMA6A, PNO1, PNPLA3, PNRC1, POLE3, POLR1A, POLR1B, POLR1E, POLR1F, POLR1G, POLR1H, POLR2F, POLR2K, POP1, POP5, POP7, POPDC3, POU2F3, PPCS, PPDPF, PPFIA3, PPID, PPIL1, PPM1B, PPM1E, PPP1R1C, PPP1R3D, PPP1R7, PRDM1, PRDM10, PRDM5, PRIMA1, PRMT6, PRMT7, PRR19, PRR29, PRRG2, PSPC1, PSTK, PTMS, PTPN11, PTPN13, PTPN6, PTTG1, PTTG2, PUM3, PURG, PVALB, PVRIG, PWP1, PWP2, PXMP4, PYCARD, PYM1, QTGAL, RABAC1, RABGEF1, RAC1, RAD51, RAE1, RASSF4, RBBP5, RBFOX1, RBIS, RBL2, RBM18, RBM19, RBM20, RBM28, RBM34, RBM43, RBMS2, RBMX2, RCAN3, RDM1, RESF1, RETSAT, REXO2, REXO4, REXO5, RGCC, RGS12, RGS19, RGS6, RHOJ, RIMKLA, RIMS3, RIN2, RIOK1, RIOX1, RIOX2, RLF, RMP64, RNF115, RNF125, RNF144B, RNF215, RNFT1, RNMT, RNPEPL1, RPAIN, RPAP2, RPF1, RPF2, RPL10A, RPL13, RPL13A, RPL18, RPL18A, RPL19, RPL21, RPL22, RPL22L1, RPL23A, RPL26, RPL26L1, RPL29, RPL3, RPL34, RPL4, RPL5, RPL7, RPL7A, RPL7L1, RPL8, RPL9, RPP30, RPP38, RPS11, RPS17, RPS19BP1, RPS26, RPS27, RPS27A, RPS27L, RPS3A, RPS6KA3, RPS6KA6, RREB1, RRN3, RRP1, RRP12, RRP15, RRP1B, RRP36, RRP7A, RRP8, RRS1, RSAD2, RSL1D1, RSL24D1, RSPH14, RSRC2, RTF2, RUSF1, S100A13, S100A2, SALL1, SAMD14, SAMD15, SANBR, SAPCD2, SCAND3, SCML2, SCN5A, SDAD1, SDHA, SDHAF2, SEC24A, SELENBP1, SELENOF, SELENOH, SEMA6C, SENP3, SENP5, SEPTIN7, SERF2, SERTAD3, SESN1, SETD7, SETMAR, SF3B3, SFN, SFRP1, SGF29, SGMS1, SH3PXD2B, SH3TC1, SHLD3, SIGIRR, SIMC1, SIPA1, SIRT2, SIRT7, SIX1, SLBP, SLC1A3, SLC30A3, SLC35F3, SLC35F4, SLC67A2, SLC6A13, SLC6A15, SLC6A17, SLC7A10, SMAD2, SMARCA5, SMARCB1, SMC2, SMG6, SMIM20, SMKR1, SMPDL3A, SMUG1, SNAPC1, SNAPC3, SNAPIN, SNORC, SNRNP35, SNX10, SNX15, SNX30, SNX7, SOWAHB, SOX15, SP140, SP5, SPANXN2, SPANXN3, SPATA17, SPATA2, SPATS2L, SPC24, SPDEF, SPECC1, SPG11, SPIN4, SPMAP1, SPNS1, SPOCD1, SPON1, SPRY3, SPTBN4, SPTY2D1, SREK1IP1, SRFBP1, SRP14, SRP54, SRSF5, SRSF9, SS18L2, SSX1, SSX2, SSX2B, SSX3, SSX4, SSX4B, SSX5, SSX7, ST6GAL2, STEAP3, STK24, STK33, STON2, STOX1, STX17, SUB1, SUCO, SUMO1, SUPT16H, SUPT20H, SURF2, SURF6, SUZ12, SYCE3, SYDE2, SYTL3, TACSTD2, TAF13, TAF1B, TAF1C, TAF1D, TAF4B, TANK, TAOK2, TAS2R5, TAX1BP3, TBC1D1, TBC1D13, TBC1D9B, TBCA, TBCK, TBL1X, TBL3, TBPL1, TCEA1, TCHHL1, TCOF1, TENM2, TERB2, TERF1, TEX264, TFCP2L1, TFF3, TGDS, THAP3, THTPA, THUMPD3, THYN1, TIAM2, TICAM1, TIFA, TIGD1, TIMM13, TLCD2, TMA16, TMA7, TMA7B, TMEM108, TMEM120B, TMEM131L, TMEM143, TMEM151A, TMEM177, TMEM178B, TMEM187, TMEM212, TMEM217, TMEM31, TMEM35B, TMEM37, TMEM42, TMEM50B, TMEM62, TMEM79, TMOD2, TMPRSS15, TMX1, TNFAIP1, TNFRSF9, TNNI1, TNNT2, TNPO2, TOP1, TOP2A, TOX, TOX4, TPCN2, TPPP3, TRA2A, TRAF6, TRDMT1, TRERF1, TRIM27, TRIM34, TRIM41, TRIM51, TRIM52, TRIM6-TRIM34, TRIM61, TRMT10A, TRMT1L, TRMT5, TRO, TSEN15, TSG101, TSLIG3C, TSPAN6, TSPYL1, TSPYL6, TSR2, TSSK3, TTC27, TTC28, TTC3, TTF1, TTK, TTLL1, TTLL2, TUB, TULP3, TUT4, TWIST2, TYW1, TYW1B, UBD, UBE2N, UBE2R2, UBE2T, UBE2W, UBFD1, UBLCP1, UBR3, UBTF, UBXN11, UBXN8, UFD1, UPF3B, URB1, URB2, USF3, USO1, USP35, USP36, USP37, USP44, USP46, USP51, UTP14A, UTP14C, UTP15, UTP18, UTP20, UTP23, UTP3, UTP4, UTP6, UTY, VASN, VAX1, VENTX, VEPH1, VGLL3, VGLL4, VMP1, VPS51, VSIG4, VWA5A, WASHC2A, WASHC2C, WASL, WDCP, WDFY3, WDR12, WDR3, WDR33, WDR36, WDR45, WDR55, WDR74, WDR76, WDR82, WDSUB1, WEE1, XDH, XNDC1N, XPO6, XRN2, YAP1, YWHAB, YWHAE, YWHAG, YWHAH, YWHAQ, YWHAZ, YY1, YY1AP1, ZBED5, ZBTB37, ZBTB43, ZC3H14, ZCCHC10, ZCCHC2, ZCCHC7, ZCCHC9, ZDHHC14, ZEB2, ZFAND2B, ZFHX2, ZFHX4, ZFP41, ZFX, ZFY, ZKSCAN2, ZMAT4, ZMYM4, ZNF106, ZNF121, ZNF136, ZNF142, ZNF146, ZNF154, ZNF16, ZNF202, ZNF275, ZNF276, ZNF280C, ZNF286A, ZNF300, ZNF324B, ZNF33A, ZNF33B, ZNF354A, ZNF362, ZNF385B, ZNF397, ZNF404, ZNF415, ZNF419, ZNF428, ZNF444, ZNF461, ZNF483, ZNF507, ZNF519, ZNF554, ZNF57, ZNF571, ZNF575, ZNF577, ZNF583, ZNF586, ZNF593, ZNF596, ZNF597, ZNF615, ZNF622, ZNF627, ZNF660, ZNF668, ZNF678, ZNF689, ZNF691, ZNF692, ZNF696, ZNF71, ZNF713, ZNF75A, ZNF77, ZNF771, ZNF773, ZNF787, ZNF790, ZNF793, ZNF800, ZNF816, ZNF837, ZNF853, ZNF860, ZNF865, ZNF878, ZSCAN1, ZSCAN25, ZSCAN26, ZSWIM3, ZXDC, ZZZ3
Column: MSB-16-e9469-s002.xlsx-All_nucleoli_genes-ENSG_ID
Caption: now on collectively denoted as fibrillar center and 1,031 localized to the whole nucleolus (**Dataset EV1**)  Dataset EV1  Click here for additional data file

Genes (1300): AATF, ABCA12, ABCC4, ABCC8, ABCF3, ABHD14B, ABTB1, ACACA, ACADVL, ACOX1, ACOXL, ACSL3, ACTL6B, ACTR10, ACVR1, ADAMTS12, ADAR, ADTRP, AEN, AFF4, AFG2B, AGER, AGPAT4, AGTPBP1, AIRIM, AKAP11, AKR1C2, AKR1C3, AKR1C4, ALDOC, ALG1, ALG14, ALG1L2, ALX3, AMDHD2, ANAPC11, ANG, ANKEF1, ANKRD1, ANKRD18A, ANKRD18B, ANKRD30A, ANKRD30B, ANKRD40, ANKRD49, ANKS6, ANO8, ANXA10, APEX2, APOC3, APTX, ARAF, ARFIP2, ARHGAP11A, ARHGAP32, ARID5A, ARL2, ARL9, ARPP21, ASB2, ASXL1, ATAD1, ATF3, ATF6B, ATG10, ATOSB, ATP13A3, ATP5MJ, ATP6V1G1, ATXN1, ATXN3, ATXN7L2, AXIN1, B3GNT4, B3GNT5, B3GNT9, BAHCC1, BAMBI, BATF2, BCAM, BCAS3, BCKDHB, BCL11B, BEND4, BEND7, BIRC2, BLCAP, BMAL2, BMI1, BMP7, BMS1, BOP1, BORA, BPGM, BRF2, BRIX1, BRWD1, BTBD10, BTBD16, BUB1B-PAK6, BUD23, BYSL, C10orf67, C11orf68, C12orf43, C14orf39, C15orf61, C18orf21, C19orf53, C1D, C1orf159, C1orf210, C2CD2L, C2orf68, C2orf81, C8orf34, C9orf85, CA13, CAB39, CACHD1, CACNG6, CAMK4, CAMLG, CAPS2, CARF, CASP8AP2, CATSPERG, CBS, CC2D1A, CC2D2B, CCDC127, CCDC136, CCDC137, CCDC148, CCDC149, CCDC171, CCDC175, CCDC24, CCDC34, CCDC59, CCDC7, CCDC85C, CCDC86, CCDC88C, CD2AP, CD48, CDCA7L, CDCA8, CDHR3, CDK4, CDK5RAP3, CDKN2A, CDV3, CEACAM19, CENPH, CENPP, CEP85, CERCAM, CERS5, CFAP73, CFAP97, CHCHD1, CHD1, CHD3, CHD7, CHLSN, CILK1, CKAP5, CLDND1, CLHC1, CLN6, CMAS, CMSS1, CNTNAP5, COA4, COIL, COMMD3-BMI1, COQ5, COX10, COX7A2L, CPNE3, CPS1, CPT2, CRAMP1, CRELD1, CRIP2, CRIPT, CRISPLD2, CRPPA, CRYL1, CSNK1D, CSRNP3, CSTB, CT45A1, CT45A10, CT45A2, CT45A3, CT45A5, CT45A6, CT45A7, CT45A8, CT45A9, CTSB, CTSV, CTTNBP2NL, CUL1, CUTC, CUZD1, CYB561A3, CYB5D1, CYB5D2, CYB5R1, CYTH1, DAB2, DCAF1, DCAF10, DCAF13, DCLRE1A, DCTN3, DCTN6, DCUN1D5, DCXR, DDA1, DDAH1, DDRGK1, DDX10, DDX11, DDX18, DDX21, DDX23, DDX24, DDX27, DDX28, DDX31, DDX41, DDX47, DDX49, DDX50, DDX51, DDX52, DDX53, DDX54, DDX55, DDX56, DEAF1, DEGS2, DENND4A, DENND5B, DEPDC1, DEPDC7, DFFB, DGAT1, DHRS3, DHX33, DHX57, DIAPH2, DIMT1, DKC1, DLG3, DLK2, DMXL1, DNAAF9, DNAJA2, DNAL4, DNMBP, DNTTIP1, DNTTIP2, DOC2A, DOCK11, DOCK4, DOHH, DOLK, DPH6, DPPA4, DRGX, DRICH1, DSN1, DTD1, DTL, DTWD1, DTX3, DUSP1, DUSP11, DUX4, DYNC1I2, DYRK1A, DZANK1, E2F5, E2F8, EBNA1BP2, ECEL1, EDN1, EEF1B2, EEF1D, EEIG2, EFCAB14, EFCAB7, EFHB, EFHC2, EFHD1, EID3, EIF2S2, EIF3L, EIF4E3, EIPR1, ELAVL1, ELL3, ELMOD2, ELOC, EMG1, EMX1, EN1, EN2, ENSA, ERGIC2, ERICH1, ERICH2, ESF1, ESRRA, ETV4, ETV6, EWSR1, EXOC4, EXOSC10, EXOSC2, EXOSC5, EXOSC8, EXOSC9, FADS3, FAM111A, FAM131A, FAM131C, FAM133A, FAM133B, FAM13A, FAM193B, FAM204A, FAM229B, FAM32A, FAM3A, FAM76B, FANCD2, FANCG, FAR2, FAU, FBL, FBLIM1, FBLL1, FBXL2, FBXL22, FBXO36, FBXW10B, FBXW11, FEN1, FEZ2, FGF14, FGF5, FGF7, FHIT, FKBP15, FOXA1, FOXI1, FOXJ2, FOXK1, FOXL2NB, FOXM1, FPR1, FRMD8, FTSJ3, FXYD1, GAB1, GALNT17, GALNT5, GAR1, GARIN5A, GAS2, GASK1B, GCLC, GDE1, GEMIN2, GET3, GET4, GFPT1, GGT5, GIN1, GINM1, GJC1, GLCCI1, GLE1, GLI2, GLOD4, GMPR2, GNAI1, GNAI3, GNL2, GNL3, GNL3L, GON7, GORAB, GPALPP1, GPATCH4, GPR137, GPR157, GPR161, GPR65, GPRC5B, GPRIN3, GRAMD1B, GRAMD2A, GRINA, GRWD1, GSKIP, GTF3C1, GTPBP4, GTSF1L, GYG2, GZF1, H1-10, H1-2, HAP1, HAUS7, HDDC2, HDHD3, HEATR1, HEATR5B, HECTD1, HELZ, HERC4, HERPUD2, HES6, HES7, HEXD, HINT3, HJURP, HMGA1, HMGA2, HMGB2, HMGB3, HMGN2, HMGXB3, HOMEZ, HORMAD1, HOXB5, HOXD9, HS1BP3, HSD3B1, HSD3B2, HSPB6, HTD2, IDH3G, IER5, IFI16, IFI27L2, ILF3, IMP3, IMP4, INO80B, INO80C, INO80E, INPP5J, INTS15, INTS3, INTS4, IP6K1, IP6K2, IPCEF1, IQGAP3, IQSEC1, IRAK4, IRX2, JADE3, JAZF1, JPT1, JRK, KAT6A, KBTBD2, KCNB2, KCNC4, KCNJ14, KCTD1, KCTD6, KDM4A, KDM5D, KDM6A, KDM7A, KIAA0319L, KIAA1755, KIF2A, KIF2B, KIF3B, KLF6, KLHDC4, KLHDC9, KLHL35, KLLN, KNOP1, KRCC1, KREMEN2, KRI1, KRR1, KXD1, KYAT3, L3MBTL3, LARP4, LDB2, LDOC1, LEKR1, LEMD1, LENG9, LEO1, LETMD1, LEUTX, LHFPL6, LHX6, LHX8, LIAT1, LIN28A, LIN28B, LLPH, LRCH1, LRCH2, LRP10, LRP12, LRP4, LRRC10B, LRRC23, LRRC26, LRRC40, LRRC47, LRRC75A, LRRN4, LRWD1, LSM14B, LSM3, LSM7, LURAP1L, LYAR, LZTS1, M1AP, MACROD2, MAD2L1BP, MAD2L2, MAF1, MAFB, MAGED2, MAGEH1, MAK16, MALT1, MAP2K5, MAP3K14, MAP3K9, MAPK13, MAPKBP1, MBIP, MCEE, MCM10, MCOLN3, MDN1, MEAK7, MED12L, MED16, MED21, MED27, MESP1, METTL22, METTL25B, METTL5, MFSD1, MIF4GD, MIS18BP1, MIX23, MKI67, MMP24, MNDA, MNX1, MOB1A, MOB1B, MOB2, MON2, MPHOSPH10, MPHOSPH6, MPND, MPPED2, MRI1, MRPL23, MRPL40, MRPS27, MRPS31, MRTO4, MS4A12, MTCL2, MTUS1, MTX2, MUS81, MXD3, MXI1, MXRA8, MYBBP1A, MYBPH, MYCN, MYL12A, MYL12B, MYL3, MYL5, MYL9, MYLK4, MYO10, MYRFL, MYRIP, N4BP1, NAA10, NACC2, NARF, NAT10, NBAS, NBEA, NCAPD2, NCF2, NCKAP5, NCOA4, NDP, NECTIN2, NFIB, NFIC, NFKBIE, NGDN, NHEJ1, NIFK, NIN, NIP7, NKD1, NKIRAS2, NKRF, NKX2-3, NLE1, NLK, NMD3, NOAZFP, NOC2L, NOC3L, NOC4L, NOL10, NOL11, NOL12, NOL6, NOL7, NOL8, NOL9, NOLC1, NOM1, NONO, NOP14, NOP16, NOP2, NOP53, NOP56, NOP58, NOP9, NOVA1, NPM1, NPM2, NPM3, NPR1, NRG2, NRIP1, NSA2, NSMAF, NSUN5, NTRK3, NUAK1, NUAK2, NUB1, NUCKS1, NUCLEOLIN, NUDT14, NUDT16, NUDT19, NUDT8, NUFIP1, NUP188, NUSAP1, NVL, OARD1, OGDHL, OLFM1, OMD, OPLAH, ORC4, ORC6, OSBPL3, OSCP1, OSER1, OSGIN2, OSMR, OTUD5, OTUD7A, OTULINL, P2RX6, P3H1, P3H3, PAFAH1B2, PAGE1, PAK1IP1, PAK6, PAPSS1, PAQR6, PARP10, PARP2, PARS2, PAX2, PBDC1, PCDH1, PCDHAC1, PCDHGA2, PCGF5, PCID2, PCP4, PCTP, PDCD11, PDCD7, PDGFRL, PDIA5, PDK1, PDK3, PDZD8, PELI1, PELI2, PELI3, PELO, PELP1, PES1, PEX14, PFDN1, PFKFB4, PGAM2, PGRMC1, PHAF1, PHF2, PHF21B, PHF6, PHLDA1, PHLDA2, PHTF1, PIGO, PIK3CB, PIM1, PIN4, PINX1, PITX1, PJA1, PKMYT1, PLEK, PLEKHM1, PLOD2, PLPP4, PNKP, PNMA6A, PNO1, PNPLA3, PNRC1, POLE3, POLR1A, POLR1B, POLR1E, POLR1F, POLR1G, POLR1H, POLR2F, POLR2K, POP1, POP5, POP7, POPDC3, POU2F3, PPCS, PPDPF, PPFIA3, PPID, PPIL1, PPM1B, PPM1E, PPP1R1C, PPP1R3D, PPP1R7, PRDM1, PRDM10, PRDM5, PRIMA1, PRMT6, PRMT7, PRR19, PRR29, PRRG2, PSPC1, PSTK, PTMS, PTPN11, PTPN13, PTPN6, PTTG1, PTTG2, PUM3, PURG, PVALB, PVRIG, PWP1, PWP2, PXMP4, PYCARD, PYM1, QTGAL, RABAC1, RABGEF1, RAC1, RAD51, RAE1, RASSF4, RBBP5, RBFOX1, RBIS, RBL2, RBM18, RBM19, RBM20, RBM28, RBM34, RBM43, RBMS2, RBMX2, RCAN3, RDM1, RESF1, RETSAT, REXO2, REXO4, REXO5, RGCC, RGS12, RGS19, RGS6, RHOJ, RIMKLA, RIMS3, RIN2, RIOK1, RIOX1, RIOX2, RLF, RMP64, RNF115, RNF125, RNF144B, RNF215, RNFT1, RNMT, RNPEPL1, RPAIN, RPAP2, RPF1, RPF2, RPL10A, RPL13, RPL13A, RPL18, RPL18A, RPL19, RPL21, RPL22, RPL22L1, RPL23A, RPL26, RPL26L1, RPL29, RPL3, RPL34, RPL4, RPL5, RPL7, RPL7A, RPL7L1, RPL8, RPL9, RPP30, RPP38, RPS11, RPS17, RPS19BP1, RPS26, RPS27, RPS27A, RPS27L, RPS3A, RPS6KA3, RPS6KA6, RREB1, RRN3, RRP1, RRP12, RRP15, RRP1B, RRP36, RRP7A, RRP8, RRS1, RSAD2, RSL1D1, RSL24D1, RSPH14, RSRC2, RTF2, RUSF1, S100A13, S100A2, SALL1, SAMD14, SAMD15, SANBR, SAPCD2, SCAND3, SCML2, SCN5A, SDAD1, SDHA, SDHAF2, SEC24A, SELENBP1, SELENOF, SELENOH, SEMA6C, SENP3, SENP5, SEPTIN7, SERF2, SERTAD3, SESN1, SETD7, SETMAR, SF3B3, SFN, SFRP1, SGF29, SGMS1, SH3PXD2B, SH3TC1, SIGIRR, SIMC1, SIPA1, SIRT2, SIRT7, SIX1, SLBP, SLC1A3, SLC30A3, SLC35F3, SLC35F4, SLC67A2, SLC6A13, SLC6A15, SLC6A17, SLC7A10, SMAD2, SMARCA5, SMARCB1, SMC2, SMG6, SMIM20, SMKR1, SMPDL3A, SMUG1, SNAPC1, SNAPC3, SNAPIN, SNORC, SNRNP35, SNX10, SNX15, SNX30, SNX7, SOWAHB, SOX15, SP140, SP5, SPANXN2, SPANXN3, SPATA17, SPATA2, SPATS2L, SPC24, SPDEF, SPECC1, SPG11, SPIN4, SPMAP1, SPNS1, SPOCD1, SPON1, SPRY3, SPTBN4, SPTY2D1, SREK1IP1, SRFBP1, SRP14, SRP54, SRSF5, SRSF9, SS18L2, SSX1, SSX2, SSX2B, SSX3, SSX4, SSX4B, SSX5, SSX7, ST6GAL2, STEAP3, STK24, STK33, STON2, STOX1, STX17, SUB1, SUCO, SUMO1, SUPT16H, SUPT20H, SURF2, SURF6, SUZ12, SYCE3, SYDE2, SYTL3, TACSTD2, TAF13, TAF1B, TAF1C, TAF1D, TAF4B, TANK, TAOK2, TAS2R5, TAX1BP3, TBC1D1, TBC1D13, TBC1D9B, TBCA, TBCK, TBL1X, TBL3, TBPL1, TCEA1, TCHHL1, TCOF1, TENM2, TERB2, TERF1, TEX264, TFCP2L1, TFF3, TGDS, THAP3, THTPA, THUMPD3, THYN1, TIAM2, TICAM1, TIFA, TIGD1, TIMM13, TLCD2, TMA16, TMA7, TMEM108, TMEM120B, TMEM131L, TMEM143, TMEM151A, TMEM177, TMEM178B, TMEM187, TMEM212, TMEM217, TMEM31, TMEM35B, TMEM37, TMEM42, TMEM50B, TMEM62, TMEM79, TMOD2, TMPRSS15, TMX1, TNFAIP1, TNFRSF9, TNNI1, TNNT2, TNPO2, TOP1, TOP2A, TOX, TOX4, TPCN2, TPPP3, TRA2A, TRAF6, TRDMT1, TRERF1, TRIM27, TRIM34, TRIM41, TRIM51, TRIM52, TRIM6-TRIM34, TRIM61, TRMT10A, TRMT1L, TRMT5, TRO, TSEN15, TSG101, TSLIG3C, TSPAN6, TSPYL1, TSPYL6, TSR2, TSSK3, TTC27, TTC28, TTC3, TTF1, TTK, TTLL1, TTLL2, TUB, TULP3, TUT4, TWIST2, TYW1, TYW1B, UBD, UBE2N, UBE2R2, UBE2T, UBE2W, UBFD1, UBLCP1, UBR3, UBTF, UBXN11, UBXN8, UFD1, UPF3B, URB1, URB2, USF3, USO1, USP35, USP36, USP37, USP44, USP46, USP51, UTP14A, UTP14C, UTP15, UTP18, UTP20, UTP23, UTP3, UTP4, UTP6, UTY, VASN, VAX1, VENTX, VEPH1, VGLL3, VGLL4, VMP1, VPS51, VSIG4, VWA5A, WASHC2A, WASHC2C, WASL, WDCP, WDFY3, WDR12, WDR3, WDR33, WDR36, WDR45, WDR55, WDR74, WDR76, WDR82, WDSUB1, WEE1, XDH, XPO6, XRN2, YAP1, YWHAB, YWHAE, YWHAG, YWHAH, YWHAQ, YWHAZ, YY1, YY1AP1, ZBED5, ZBTB37, ZBTB43, ZC3H14, ZCCHC10, ZCCHC2, ZCCHC7, ZCCHC9, ZDHHC14, ZEB2, ZFAND2B, ZFHX2, ZFHX4, ZFP41, ZFX, ZFY, ZKSCAN2, ZMAT4, ZMYM4, ZNF106, ZNF117, ZNF121, ZNF136, ZNF142, ZNF146, ZNF154, ZNF16, ZNF202, ZNF275, ZNF276, ZNF280C, ZNF286A, ZNF300, ZNF324B, ZNF33A, ZNF33B, ZNF354A, ZNF362, ZNF385B, ZNF397, ZNF404, ZNF415, ZNF419, ZNF428, ZNF444, ZNF461, ZNF483, ZNF507, ZNF519, ZNF554, ZNF57, ZNF571, ZNF575, ZNF577, ZNF583, ZNF586, ZNF593, ZNF596, ZNF597, ZNF615, ZNF622, ZNF627, ZNF660, ZNF668, ZNF678, ZNF689, ZNF691, ZNF692, ZNF696, ZNF71, ZNF713, ZNF75A, ZNF77, ZNF771, ZNF773, ZNF787, ZNF790, ZNF793, ZNF800, ZNF816, ZNF837, ZNF853, ZNF860, ZNF865, ZNF878, ZSCAN1, ZSCAN25, ZSCAN26, ZSWIM3, ZXDC
Column: MSB-16-e9469-s002.xlsx-All_nucleoli_genes-Gene_name
Caption: now on collectively denoted as fibrillar center and 1,031 localized to the whole nucleolus (**Dataset EV1**)  Dataset EV1  Click here for additional data file

Paper: PMC7397901 (part 1 of 2)
